Source: Rummagene, which extracts columns of genes from supplementary tables. Genes are given as human symbols even where the study used another organism, and not in the table's order.

Genes (111): COPS7B, TRAFD1, EIF4B, DCAF10, DNAJA2, TPD52L2, TPD52, DET1, PGRMC1, CCT3, COPS2, LRRC59, ATP2A2, AKT1S1, LUC7L2, COPS3, PSMA6, PSMC3, DCAF5, SARNP, XRCC5, ASNSD1, KRTAP13-2, DCAF6, COPS6, DCAF8, RPL11, RUVBL2, RBX1, PRDX1, SDF4, COX4I1, NUFIP2, LGALS7, SLC25A3, WDTC1, EIF3G, LMNA, SLC25A10, COPS5, CCDC124, PYM1, RPS17, DDA1, TCP1, ERCC8, ATP5PF, BAG2, HSP90AA1, SRRM2, DCAF11, KRTAP11-1, HELZ, U2AF2, CUL4B, PHF5A, COPS9, TOR1AIP2, CCT6A, EMD, CUL4A, RPL21, CAD, TPR, RPL35A, CCT8, DCAF7, GPS1, CRBN, DCAF4, PPIA, RPS29, DCAF16, HADHA, HDGFL3, DDOST, DTL, TRIM28, SUGT1, CCT7, NDUFA5, CCT5, TRAP1, DCAF1, FNTA, PSMD4, RPL36AL, DDB2, DCAF15, HDGFL2, HSPE1, PSMC4, COPS8, P4HB, RPAP3, PPP6C, DCAF12, NEDD8, SRRM1, SNRNP70, COPS7A, COP1, COPS4, PHIP, TXNDC12, RPL6, DDB1, TUFM, RBM33, AMBRA1, IGF2BP3
Column: mmc6.xlsx-DDB1-NI_Cherry-NI-gene_name

Genes (68): DDA1, RPL7A, PTMS, SDF4, COPS9, HSPE1, DCAF11, CRBN, H1-10, ERCC8, DDB2, FUBP3, AKT1S1, CUL4B, RPL36, COPS7A, RBX1, CUL4A, FAU, RCN1, DCAF16, NEDD8, RPS16, COPS5, NOLC1, RPL11, GTF2F1, CCT4, RPAP3, DDB1, DCAF6, DCAF12, COPS3, JPT1, SRRM2, COPS6, DCAF15, ATP5PF, PHIP, AMBRA1, TRIM28, LRRC59, DET1, DCAF5, COPS7B, TOR1AIP2, RPL37A, GPS1, COPS2, SNAP29, TPD52L2, DCAF1, SRRM1, WDTC1, DCAF10, TRA2B, TFAM, DCAF8, LMNA, COPS4, PYM1, CCT8, POLR1G, DTL, CCT6A, TPR, COPS8, RPS25
Column: mmc6.xlsx-DDB1-Inf_Cherry-Inf-gene_name

Genes (172): HADHA, HDGFL2, ALYREF, STOML2, CHCHD4, RBM33, PABPN1, SRSF6, RPL21, RPL26, PFDN6, SDF4, NEDD8, NOLC1, HNRNPR, P4HB, IGF2BP3, COPS2, H2AC14, RUVBL2, CUL4A, COPS3, DDB1, C22orf39, RPL23A, DNAJA2, RBMX, ATP5F1D, COPS9, COPS6, RPS17, RPL36AL, HSP90AB1, RPS23, C1QBP, COPS8, PFDN5, TPD52L2, SNAP29, LTV1, NDUFAF2, GIGYF2, SRSF5, PYM1, RPL34, PRDX1, SARNP, CENPV, RPL17, LRRC59, DCAF11, CIRBP, PSMC3, FUBP3, VBP1, COPS4, THRAP3, RPL8, CCT8, NUFIP2, CCT2, CHLSN, RPL13, PURA, S100A7, CCT4, RPL22, HADHB, HNRNPU, H1-10, CCT6A, G3BP1, RPS3A, TCP1, HSPE1, CUL4B, GPS1, NDUFA5, COPS5, MRPS12, RPL36, EIF3G, SNRNP70, RBX1, CACYBP, AKAP8L, NAP1L1, SUGT1, DDA1, RPL38, RPL27, PPM1G, GTF2F1, PDCL, ATP5PF, TRAFD1, RPS16, RPL35, RPL35A, COPS7B, RPS20, RPS26, HELZ, PFDN1, RPL28, SRRM1, COPS7A, MAP4, RPS28, TPD52, YBX1, CALU, CCT3, ZC3H15, C11orf98, LUC7L2, GRN, PHF5A, HSP90AA1, ST13, EMD, PDCD5, POLR1G, RPAP3, RPS10, RPL23, SSB, MRPL12, TSSC4, SRSF10, RUVBL1, PFDN4, HSPD1, RTCB, LGALS3BP, ATXN2L, ASNSD1, LGALS7, RPL27A, STAU1, PFDN2, CCT7, TUFM, PABPC4, RPL18A, TRIM28, FXR2, BAG2, RPL37A, CAD, RPS13, YBX3, RPS19, RPL24, RPS6, RPL30, TFAM, CCDC124, SRRM2, FAU, U2AF2, CCT5, H1-2, RPS11, STIP1, RAMAC, DNAJA1, PRRC2C, MCRIP1, RPS14, PTBP1, RPL19
Column: mmc6.xlsx-DCAF11-NI_Cherry-NI-gene_name

Genes (130): LTV1, RPL19, HSPE1, TUBB8, RPL13, CCT3, HSP90AA1, TPD52L2, SSRP1, RPL24, TPD52, C22orf39, RPS11, RPL7A, CHCHD3, PDCL, HELZ, VBP1, HSPA2, RPS17, CCT6A, COPS8, FAU, SUGT1, PFDN4, RTCB, TUBA1C, RPL35A, POLR1G, STUB1, IGF2BP3, RPL28, NOLC1, BAG2, G3BP1, RPL11, ATP5F1D, SRRM2, C11orf98, DNAJA1, RPS2, NUFIP2, CCDC124, HDGFL2, RPL23, CUL4B, RPS13, COPS3, ELAVL1, MTHFD1, RPS23, DDB1, RPL27, SRSF2, COPS2, CCT5, COPS7B, ZC3H15, YTHDF2, TCP1, PYM1, GPS1, PFDN5, COPS4, PRDX6, PRRC2C, HSP90AB1, HSPD1, RPS26, SNAP29, NEDD8, DNAJA2, CHLSN, PDCD5, TIMM50, COPS5, RPL37A, PHB2, PFDN6, COPS6, RPAP3, SBSN, CCT8, PFDN1, SRSF9, CCT4, RRBP1, H1-10, STIP1, RPL17, RPL21, RPL36, LRRC59, RPS25, EMD, CCT7, RPL34, RPS14, ILF3, PSMD4, SRRM1, RPL29, RPS7, HADHA, COPS9, RBX1, RPL27A, RPS16, PFDN2, RPL26, VDAC1, NDUFA5, GIGYF2, NAP1L1, CCT2, RPL30, DCAF11, IRS4, DDA1, PSMC3, CUL4A, RCN1, EEF1D, RPS3A, COPS7A, RUVBL2, SDF4, CAD, YBX1, S100A7
Column: mmc6.xlsx-DCAF11-Inf_Cherry-Inf-gene_name

Genes (376): SF3A1, TCOF1, RPS11, ALYREF, CCDC86, THRAP3, TUFM, PFDN6, PRDX1, ST13, TIMM8B, LUC7L, CAPRIN1, PABPN1, RPS29, RPL14, CUL4B, CCT6A, H2AC14, DDX1, TRA2B, LIN7C, RPL38, ATP5F1C, ARL6IP4, TCP1, SUB1, PHF5A, PFDN1, CKAP4, PTBP1, CCT4, PSMD9, CHCHD3, UBTF, AKAP8L, TRIM28, ATP5PD, RPL9, SNRPN, SSRP1, COPS7B, SRP9, MRPS18B, DNAAF10, PSMD10, NDUFAF2, PURA, COPS8, PDCL3, NPM1, YBX3, CAD, CHLSN, U2AF1, HNRNPF, AIP, MRPS12, STRAP, RPL36, MTHFD1, RPL7A, SNRPD3, KRT18, RPL30, SF3B2, COPS4, PDCL, PQBP1, HADHB, RPS13, SNRPC, IGBP1, BCAS2, SRP19, HSPA8, CCT2, URI1, TPD52L2, PYM1, LUC7L2, HNRNPA3, SNAP23, RPS20, CCDC137, NONO, RPS9, SSBP1, RANBP1, PSMC6, DNAJA1, RPS14, G3BP1, CHCHD4, TMPO, PSMC2, ATP5ME, HNRNPDL, HNRNPA2B1, RPS16, RPLP2, PSMC3, TSLIG3A, BAG2, HNRNPA0, SRP14, SRRM1, LYZ, COPS3, ZNF787, PFDN4, IRS4, DAZAP1, SYNCRIP, SRSF3, TIMM13, TRAFD1, SRSF1, NOLC1, LGALS7, XRCC6, AIMP1, LRRFIP1, RCN1, RPS28, RPL27, STAU1, PRDX6, MAP4, PSMC5, DCAF12L1, POLR1G, RUVBL2, RPL18A, RPS24, PSMD4, RPS6, VBP1, AIFM1, LSM12, PSPC1, CIRBP, STOML2, CALU, PCMT1, RBMX, LSM14A, RPL31, PDCD2, CDC5L, AGRN, ZC3H4, LTF, HSP90AB1, RPL35, ANKMY2, SNAP29, TOP1, SFPQ, PSAP, MCRIP1, CENPV, RPL19, HSPD1, FAU, RAMAC, ATP5F1D, GPS1, RPS27A, RPL24, HSPBP1, CDC37, PRRC2C, RPL34, EEF1B2, EEF1D, GLG1, RBM14, MFAP1, CCDC124, RPL22, RPL23A, HNRNPL, LARP1, RCN2, NACA, SGTA, MRTO4, SURF6, RPS17, PTGES3, STIP1, ILF3, BANF1, SRRM2, YBX1, AZGP1, PFDN2, RPL28, FXR2, PSMA6, NAP1L1, RPLP0, UNK, GIGYF2, SARNP, CCT7, XRCC1, NDUFA5, RPS4X, HNRNPAB, EMD, RBBP7, NELFE, LTV1, SRSF2, NPM3, ATXN2, RBM42, LRRC59, C12orf57, RPL11, CCT3, HSP90AA1, DDX5, NUFIP2, SNW1, RPL26, HMGA1, RPL37A, SRSF6, MAP7D1, CLPX, MRPL12, STUB1, TPP2, LONP1, FKBP5, COPS5, ZC3H15, PUF60, IGF2BP2, RPLP1, NUCLEOLIN, ENO1, RPS10, C1orf35, PFDN5, PGRMC1, SRSF10, U2AF2, ASNSD1, RPL3, PABPC4, CCT8, SRSF7, RPS3, HNRNPH1, DRG1, NTPCR, HNRNPD, GADD45GIP1, EIF3G, RPL35A, DEK, RPS12, RPS19, TAF4, HNRNPM, FUBP3, RPS8, PCBP1, HSPA2, YTHDF2, HNRNPK, RTRAF, EXOSC1, ATXN2L, SERBP1, TIMM50, TMA16, PPM1G, ATP5PF, UQCRB, RPL13, PDCD5, RUVBL1, CCT5, XRCC5, HNRNPA1, SRSF11, RPAP3, STRN4, RPS15A, TXNDC9, FUS, PRRC2A, SRSF9, COX5A, RPL29, PIH1D1, RPL13A, RPL36AL, GTF2F1, HNRNPR, PDRG1, MSI2, P4HB, RBM33, RPL23, ATP5PO, SSB, KHSRP, PARP1, UBAP2L, S100A11, G3BP2, EWSR1, EIF2S1, HSPA1B, MAP1B, MRPS28, RPS26, FMR1, IGF2BP3, RPL32, RPS21, RPS23, RPL12, ELAVL1, TTC1, EDF1, DDB1, RPL8, HADHA, DNAJA2, RPS3A, SUGT1, HDGFL2, RRBP1, C1QBP, SNRNP70, PSMC4, TARDBP, TUBB8, HNRNPU, POLR2E, EBNA1BP2, SDF4, WBP11, HUWE1, MATR3, MRPS26, RPS25, RPL10, TFAM, RPL27A, H1-10, NEDD8, TIMM8A, RPS7, ZRANB2, PABPC1, UPF3B, TSSC4, DNAJB1, IGF2BP1, RPL21, C11orf98, RPL6, DDA1, CAPZA1, TPD52, SNRPD2, RPL17, HNRNPC
Column: mmc6.xlsx-DCAF12L1-NI_Cherry-NI-gene_name2

Genes (468): EIF2S1, RPL21, CCT8, RPAP3, RPL27A, POLR1G, PSMC5, RPS25, RPS11, NUFIP2, PARP1, IGBP1, ILF3, LTV1, DEK, MFAP1, MRTO4, HMGA2, RRBP1, PFDN4, MCRIP1, H2AC14, RPL14, RTRAF, HELZ, TUBB4B, H1-2, RPL23A, MRPS18B, CAD, CASP14, CCT5, PURA, C1orf35, POLR2C, SARNP, COPS3, BAG2, RPL11, ACTN4, G3BP1, EEF1D, ATXN2L, RPS16, PSMA1, MAP4, KHSRP, EEF2, CCT7, NACA, SUB1, RPS19, UBTF, STRN4, SH3GLB1, FUBP1, TUBB8, DDX17, THRAP3, SRP14, RANBP1, SRSF9, SRSF6, RPL29, IGF2BP3, FIP1L1, RPL15, SNAP29, H1-10, TCP1, HIP1, HADHB, PCBP1, SRP9, LIMA1, ILF2, BANF1, ELAVL1, MAPRE1, PFDN1, EBNA1BP2, PAF1, CHCHD3, RPL7A, HNRNPD, GGCT, HNRNPA2B1, NDUFA5, ST13, DDOST, CHERP, PRDX6, STUB1, RBX1, KPNA2, AKAP8L, SGTA, RPL18A, NUCLEOLIN, RPL35A, U2AF1, RPLP0, SRSF3, HNRNPH1, WBP11, HNRNPK, RPS14, HSP90AB1, RPS23, TIMM8A, RPL10A, IGF2BP1, RAN, RPS5, SYNCRIP, TCERG1, UBAP2L, RPS21, FMR1, C19orf53, RPS4X, EEF1B2, MTHFD1, SERPINB3, RNPS1, TUBA1B, KRI1, RCN1, ZC3H4, PRRC2C, RUVBL1, PKM, NOP2, RPS28, SDF4, PDCL, NAP1L4, FXR1, HNRNPAB, U2AF2, DDX21, LYZ, MIF, CCT6B, PSMC3, AIFM1, PGRMC1, CAPZA1, GADD45GIP1, SF3B4, SF1, CDC5L, RPL8, PDCD5, SRRM2, HMGN2, RPL10, RPS20, SRRM1, RBM17, TXNDC9, TOP1, SNRPC, RPL17, LONP1, ARG1, HNRNPR, DBT, ATXN2, TRA2B, PFDN5, SDHB, YTHDF2, TRAFD1, PTGES3, LUC7L2, RPS8, NAP1L1, NONO, BCLAF1, RPL26, LTF, HSP90AA1, C11orf98, RPS3, PHGDH, SNRPN, HDGFL2, TMPO, IRS4, GTF2F1, SSRP1, EIF2S2, RPL13, NDUFB10, COX5B, MRPS12, FUBP3, SRP19, BASP1, PDCL3, RBM42, RPL12, CCDC137, DDB1, PSMD9, SLC25A5, SFPQ, PURB, AIMP1, VDAC2, SNAP23, LARP4, GIGYF2, COPS4, RCN2, HNRNPA0, NELFE, CCDC86, LRRFIP1, SPTAN1, GPATCH4, TPD52L2, RPS17, CHCHD4, LMNB1, HMGN1, TERF2IP, TARDBP, HSPA6, SNRNP70, LGALS7, FUS, PRRC2A, HSPA8, DNAJA2, VBP1, KRT18, PTBP1, ATP5F1C, RPL28, TIMM13, LIN7C, RPS10, SNRPD2, RPL34, RAMAC, HMGB1, DHX9, SNW1, XRCC5, RPS9, PIH1D1, AZGP1, LARP1, EXOSC1, ZNF346, FBL, SNRPD3, CIAO2B, TCOF1, RBMX, HADHA, CCT4, TUBA1C, NPM1, RPL19, TMA16, RPS2, LSM12, SART1, KHDRBS1, SCO1, HNRNPF, TIMM8B, PSMC4, PDCD2, POLR2E, SRSF2, SRSF11, RBM3, TCEAL1, DDX1, CIRBP, CAPRIN1, MAP7D1, PABPC1, KPNB1, RPL31, CCT6A, GLG1, ABCF1, ATP5PF, RPL9, MRPL12, AIP, SRSF5, PUF60, PSMD10, HNRNPU, COPS8, ALYREF, VDAC1, DDX5, DCAF12L1, SRSF7, RPL24, HSPA1B, FKBP5, CDC37, YBX3, ATP5ME, PHF5A, MARCKS, TBCB, CENPV, XRCC6, PDCD6, SERPINB12, DDA1, MRPS28, HNRNPA1, POLDIP3, PDIA6, RPL7, COX5A, TUBB4A, PDRG1, RTCB, URI1, SUGT1, RPL35, SERBP1, PABPC4, S100A7, LUC7L3, JCHAIN, HSPE1, RPL36AL, RPL22, ATP5F1A, SSB, XRCC1, RPL30, C8orf33, UQCRH, MRPS23, PFDN2, SLIRP, HNRNPH3, NEDD8, RPL23, RPS26, G3BP2, RPS12, PPM1G, TIMM50, MATR3, ASNSD1, HSPA2, ZCCHC8, PABPN1, RPL37A, RPL38, HNRNPM, RPL13A, RPLP2, MYL6, MRPS35, HNRNPDL, ATP5PO, STIP1, MRPL14, TFAM, EEF1G, PYM1, SLC25A3, NOLC1, PTPN11, SAFB, UBL4A, TSLIG3A, RPS27A, SBSN, MYCBP, BTF3, SF3B2, RPS29, DNAJB1, RBM33, DRG1, FAU, TRIM28, RPL3, CCT2, TPD52, RPL18, LRRC59, HNRNPL, PHF6, RPL4, PRPF19, HSPD1, HNRNPC, ELOC, ANKMY2, DNAJA1, HNRNPA3, CPSF6, ATP5PD, CCDC124, RPS3A, ZC3H15, TPP2, PHB2, PQBP1, ATP5F1D, PSMD4, RPL36, PSPC1, RCC1, HMGA1, EMD, STAU1, SRSF10, MKI67, CHLSN, ARL6IP4, TUBB, CCT3, RPS15A, HUWE1, TSSC4, RPL32, RPL6, PFDN6, CKAP4, RBM39, HNRNPUL1, SRSF1, RPS24, HDLBP, RPS7, HDGFL3, EIF4H, MID1IP1, YBX1, NUDT21, RUVBL2, RBBP7, CALU, PCMT1, PRKRA, TTC1, RPL27, EWSR1, RPLP1, S100A8, LSM14A, LMNA, UPF3B, DEFA3, PPIB, GRN, RPS13, RPN1, RPS18, RNF126
Column: mmc6.xlsx-DCAF12L1-Inf_Cherry-Inf-gene_name

Genes (135): COPS7B, SUGT1, LMNA, TUFM, FUBP3, PSMC4, NEDD8, RBM33, DCAF10, CAD, COPS2, COPS3, HDGFL3, P4HB, DET1, RPS17, FNTA, PRDX1, SRRM2, TCP1, RUVBL2, DTL, HSPE1, TRAP1, CCDC124, TPD52L2, DDOST, DDA1, GPS1, GTF2F1, COPS9, NDUFA5, DYNLRB1, NOLC1, COPS8, ATP5PF, CCT5, RPL6, RPL7A, CUL4B, DCAF7, TRAFD1, DDB2, TRIM28, EIF4B, RPAP3, CRBN, XRCC5, RPS16, H1-10, COPS7A, LUC7L2, LRRC59, EIF2S3, RBX1, DCAF6, TOR1AIP2, ATP2A2, PGRMC1, CUL4A, RPL35A, SDF4, HELZ, PSMC3, SLC25A10, PSMA7, WDTC1, CCT6A, SNAP29, SARNP, CCT8, TPR, PHIP, PPP6C, RPS29, DCAF12, CCT3, DCAF1, DCAF16, RPL36AL, PHF5A, HADHA, EIF5A2, RPS25, RCN1, COPS4, PSMA6, TRA2B, HSP90AA1, LGALS7, U2AF2, PPIA, EMD, DCAF11, ASNSD1, DCAF8, POLR1G, AKT1S1, DCAF15, TXNDC12, PYM1, UBE2E2, CCT7, ERCC8, CCT4, PSMD4, RPL21, SNRNP70, RPS27, PTMS, RPL11, SLC25A3, BAG2, TFAM, DCAF5, JPT1, DYNLL1, DDB1, RPL36, DNAJA2, AMBRA1, FAU, HDGFL2, COPS5, IGF2BP3, PCBP2, EIF3G, NUFIP2, COP1, RPL37A, COPS6, TPD52, SRRM1, COX4I1, DCAF4
Column: mmc7.xlsx-DDB1-Host_factors

Genes (208): PRRC2C, AKAP8L, RPL22, COPS4, RBX1, PURA, CAD, RPS7, NOLC1, RPL17, EEF1D, GIGYF2, NDUFAF2, POLR1G, CALU, VDAC1, RPL34, GTF2F1, MRPS12, RPS26, RPL35A, FAU, TCP1, HNRNPR, P4HB, ILF3, RPL36, STUB1, HSP90AB1, HDGFL2, U2AF2, PCBP2, RPL37A, CCT7, TIMM50, PABPN1, CACYBP, COPS8, ASNSD1, STIP1, RPL23A, CUL4B, CCT8, ZC3H15, RPL38, RCN1, H1-10, SET, MTHFD1, CCT5, SRRM1, PFDN4, RPL27, PSMC3, TUBB8, RPS23, DNAJA1, MRPL12, CENPV, RPL36AL, PDCD5, NUFIP2, THRAP3, RPL29, TUBB2B, HSP90AA1, CCT4, PFDN2, NAP1L1, RPS17, DDB1, STOML2, LRRC59, RPL26, PHB2, RPS19, MCRIP1, TUBA1C, CCT6A, RPS10, COPS2, RPL19, RAMAC, LUC7L2, GPS1, MAP4, PPM1G, TUFM, PRDX6, C11orf98, STAU1, RPL23, YTHDF2, TRIM28, RPS2, COPS7A, FXR2, RPS13, SRRM2, RPL18A, SBSN, GRN, RPL24, HELZ, LTV1, COPS7B, DCAF11, RPAP3, DYNLRB1, HNRNPU, DDA1, DNAJA2, SNAP29, YBX1, TSSC4, RPL35, CHCHD4, H2AC14, RPS3A, CUL4A, ATP5F1D, RPS28, SARNP, PFDN5, H1-2, IGF2BP3, RPL7A, CCDC124, CHLSN, SRSF6, CHCHD3, SRSF5, HSPD1, RPS27, RPS16, TFAM, RTCB, SSB, EIF5A2, PHF5A, SUGT1, RPL21, RPS6, COPS6, YBX3, RPS14, SRSF9, DYNLL1, EIF3G, HADHA, RRBP1, SDF4, SSRP1, RPS25, S100A7, NEDD8, PDCL, SRSF10, VBP1, TRAFD1, CCT3, CIRBP, CCT2, RPL28, LGALS3BP, BAG2, HADHB, COPS9, C22orf39, NDUFA5, HSPE1, RPL30, RUVBL2, ATP5PF, G3BP1, RPS20, ST13, TPD52, RBM4, COPS5, ELAVL1, COPS3, PRDX1, C1QBP, ALYREF, SNRNP70, HSPA2, PABPC4, RBMX, RBM33, PFDN6, RPL27A, PTBP1, FUBP3, RPL11, RPS11, PYM1, RPL13, PFDN1, ATXN2L, LGALS7, PSMD4, TPD52L2, IRS4, SRSF2, RUVBL1, EMD, RPL8
Column: mmc7.xlsx-DCAF11-Host_factors

Genes (530): UBAP2L, RPL36, G3BP1, SRP19, PSAP, LSM14A, ATP5PD, HSPE1, FMR1, RPS8, RPL8, ATP5PO, SRSF1, SLIRP, SUB1, DNAJA2, ATP5F1C, MYL6, ZNF346, TARDBP, ALYREF, C11orf98, MAP7D1, RPS17, RBMX, RPS26, NDUFAF2, FKBP5, FXR2, PARP1, MTHFD1, RPL23A, EBNA1BP2, PAF1, PFDN1, SNRPN, NELFE, MIF, BTF3, SF3A1, UQCRB, LMNA, PSMA7, ARL6IP4, ZRANB2, TMA16, TPD52L2, RPL24, SNRPD3, PSMD4, LMNB1, PSMD9, SNAP23, HNRNPA2B1, HNRNPD, TPP2, RBM4, MCRIP1, SSRP1, TIMM8B, TSLIG3A, LIN7C, HUWE1, MKI67, NPM1, GIGYF2, NONO, THRAP3, RPL23, HNRNPK, HSPA2, PPP2R2A, PFDN4, CCT2, RPL9, AIMP1, CCDC124, SNRPD2, YBX3, RPS20, RPL34, DEK, PSMC4, CENPV, U2AF2, PHF5A, HMGA1, SRSF7, MATR3, SNRPC, XRCC6, PIH1D1, PSMA6, KHDRBS1, HMGA2, POLR2C, IGBP1, MRPS23, TSSC4, KPNA2, CHCHD3, CCT4, ANKMY2, PDRG1, ATXN2L, SNAP29, BANF1, MAP4, SSB, MFAP1, ENO1, ELOC, SRP14, IGF2BP1, RPS15A, EIF3G, UQCRH, EEF2, RBM42, RUVBL2, ASNSD1, COPS4, RPL26, DRG1, SRSF11, HSPA1B, SF3B4, XRCC5, CHERP, FIP1L1, PTBP1, DDA1, COX5B, C8orf33, MARCKS, C12orf57, RPS19, HNRNPR, RPL10A, PFDN2, VDAC1, PRDX6, NOLC1, RPL15, SRSF2, RPS16, RBM3, CUL4B, PRKRA, STRAP, PSMC2, FUBP3, POLDIP3, RBM39, HNRNPH1, EXOSC1, PHGDH, RPL11, CPSF6, PURA, HNRNPU, DDX21, PURB, ATXN2, TCP1, CDC37, ARG1, PUF60, STAU1, RPL18A, SRSF10, RBM17, DNAAF10, RPL31, AZGP1, HNRNPA0, RPL30, BAG2, PDCD5, RPL29, RPL27A, VDAC2, MRPS26, LGALS7, LIMA1, PSMA1, NEDD8, PDCD2, LARP1, PCBP2, CAPRIN1, SRSF3, LUC7L2, SLC25A3, RPL6, PSMC6, JCHAIN, H2BC21, RPS7, CCT3, GRN, DBT, P4HB, ILF2, ELAVL1, TUBB2B, TCOF1, CHCHD4, LTF, KRI1, DDX1, SURF6, LRRFIP1, ATP5F1D, PPIB, TIMM50, UNK, YTHDF2, COPS5, SERBP1, RPS2, PSMD10, GADD45GIP1, IGL, PRRC2C, PABPC4, DYNLRB1, HMGN2, H2AC14, HNRNPL, SFPQ, BCAS2, RPN1, RAMAC, STUB1, TRAFD1, HNRNPA3, RRBP1, LTV1, RPL13A, HNRNPM, EDF1, RCC1, HDGFL2, KRT18, RPL22, DDX17, CALU, CCT6B, BCLAF1, TOP1, UBQLN1, FUS, HSP90AA1, RPL36AL, MAP1B, DDOST, MRPS28, TUBB8, SPTAN1, XRCC1, CIAO2B, HSPD1, RCN2, RPLP2, URI1, RANBP1, TXNDC9, RPL17, RPS3A, SNRNP70, SRRM2, SRSF6, CIRBP, DYNLL1, SLC25A5, PDCL, RTCB, S100A8, TCERG1, RPS11, PKM, RPS4X, SRSF5, SAFB, MRPS18B, RPL4, RPL27, SRP9, RPL35A, C19orf53, HNRNPA1, RPS18, SGTA, PDIA6, PRDX1, TAF4, SUGT1, HNRNPDL, LARP4, RPS28, EIF2S3, EWSR1, RPS9, RPS12, HMGB1, EIF4H, RPL32, NAP1L4, TIMM13, MSI2, PPP2R1A, RBBP7, SCO1, TUBA1C, PSMC3, HMGN1, TUFM, LUC7L, UPF3B, HELZ, RPL13, RPS10, PGRMC1, KHSRP, PPM1G, MRPL14, CCT8, ILF3, NTPCR, C1orf35, NDUFA5, PYM1, ZC3H15, CASP14, TUBA1B, NOP2, DDX5, TTC1, RAN, ST13, TPD52, RPL12, RNPS1, GPS1, RPL14, PDCD6, TUBB4B, RPS21, CCT7, LSM12, RPL35, HNRNPUL1, MYCBP, MAPRE1, UBL4A, ACTN4, KPNB1, EIF2S1, CAPZA1, DCAF12L1, TUBB, MRPS12, ATP5PF, RNF126, SDF4, PSMC5, ATP1A1, RPS14, PCMT1, RPL10, COPS3, ATP5F1A, CCDC137, H1-10, SARNP, H1-2, SART1, SBSN, NACA, FAU, RPS25, HNRNPAB, NUFIP2, RPL38, POLR1G, GPATCH4, CKAP4, HNRNPF, LRRC59, POLR2E, VBP1, TERF2IP, RTRAF, EEF1B2, DNAJB1, FBL, CLPX, PQBP1, RPL19, EEF1D, RPL37A, AIP, SF3B2, SNW1, YBX1, DEFA3, TFAM, RCN1, ABCF1, CCT6A, SSBP1, HNRNPC, AGRN, RPL7A, RPL3, IGF2BP2, PSPC1, RPL21, TMPO, GGCT, TUBB4A, GTF2F1, G3BP2, ZC3H4, RBM33, DAZAP1, LONP1, RBX1, YY2, MID1IP1, RPS23, ATP5ME, RPS5, SRRM1, EIF2S2, TRA2B, U2AF1, RPL7, PABPN1, PFDN5, EMD, NAP1L1, MRPL12, HNRNPH3, RPS24, NPM3, RPS27A, RPS29, HADHB, SH3GLB1, MRTO4, BASP1, PHF6, PRRC2A, ZCCHC8, STIP1, HSPBP1, NUCLEOLIN, RUVBL1, RPS3, PCBP1, RPS13, S100A7, AIFM1, DDB1, STRN4, GLG1, RPAP3, TRIM28, PDCL3, SERPINB12, PHB2, RPL18, UBTF, PTGES3, NME2, HSPA6, CAD, NUDT21, SERPINB3, FUBP1, SDHB, RPS27, RBM14, HIP1, PFDN6, CCT5, HSPA8, ANXA2, WBP11, COPS8, HSP90AB1, RPLP1, SRSF9, STOML2, DNAJA1, EEF1G, HADHA, CCDC86, IRS4, COPS7B, LYZ, RPS6, TBCB, RPLP0, TCEAL1, AKAP8L, CDC5L, SF1, TIMM8A, C1QBP, RPL28, CHLSN, MRPS35, FXR1, IGF2BP3, PABPC1, PRPF19, ZNF787, SYNCRIP, S100A11, COX5A, PTPN11, DDX3X, LUC7L3, HDLBP, DHX9, NDUFB10, HDGFL3
Column: mmc7.xlsx-DCAF12L1-Host_factors

Genes (53): DYNLL1, RPL6, DNAJA2, RCN1, RBX1, TUFM, TXNDC12, P4HB, EIF5A2, RBM33, HSP90AA1, PHF5A, TRIM28, PTMS, TPD52, PSMC4, CCT7, DDOST, PPP6C, CCT5, SNRNP70, FNTA, RPL21, LUC7L2, SARNP, SLC25A3, HADHA, RPS16, TRAP1, DCAF7, EMD, EIF3G, DCAF4, RPL11, BAG2, RPL35A, PPIA, NUFIP2, COPS7B, PSMD4, SLC25A10, U2AF2, IGF2BP3, GPS1, RPS27, FUBP3, RPL37A, NOLC1, EIF4B, RUVBL2, COPS5, CUL4B, RPS25
Column: mmc10.xlsx-DDB1-MS-associated_host_factor

Genes (85): HSP90AA1, PRDX6, CCT7, MAP4, RPS16, RPS6, BAG2, PSMD4, EEF1D, PHF5A, U2AF2, RUVBL2, TPD52, IRS4, SARNP, YTHDF2, TUBA1C, EIF5A2, SSRP1, FUBP3, TRIM28, P4HB, HSPA2, HNRNPR, FXR2, RCN1, TIMM50, CCT5, PPM1G, RPS19, CUL4B, PHB2, RPL21, ILF3, MRPL12, H1-2, SRSF6, RPL11, NUFIP2, NDUFAF2, ST13, COPS5, VDAC1, TSSC4, RPL35A, DYNLL1, LGALS3BP, RPS27, IGF2BP3, CHCHD4, HADHB, RPS7, CIRBP, EMD, RPL35, COPS7B, CHCHD3, THRAP3, RPS10, STUB1, PTBP1, RPL37A, SRSF2, LUC7L2, SNRNP70, DNAJA2, RPS25, RBX1, MRPS12, GRN, SRSF5, RPL23A, SET, RPS28, NOLC1, RPL8, TUFM, S100A7, SRSF10, RBM33, SRSF9, GPS1, EIF3G, HADHA, RPL18A
Column: mmc10.xlsx-DCAF11-MS-associated_host_factor

Genes (166): FIP1L1, CUL4B, RPL21, RPL8, HIP1, POLR2C, ACTN4, DNAJA2, DDX17, UQCRB, PPP2R1A, NDUFAF2, RPL11, IGF2BP3, NPM3, PHB2, CCT5, RPS27, PSMA1, RCN1, RPL10A, SLC25A3, HMGA2, RPL35, RPL7, RPS25, SARNP, SLIRP, HMGN2, SCO1, CHCHD4, RPS6, HSP90AA1, RPL15, HSPA2, GPATCH4, HMGB1, NOP2, HADHA, RPL18, FBL, CPSF6, RPS28, PHF5A, DDOST, RPL18A, DYNLL1, BAG2, NUFIP2, MRPS26, NUDT21, PSMC2, MRPL12, HSPBP1, IRS4, TIMM50, TPD52, P4HB, IGF2BP2, RAN, THRAP3, NOLC1, TUFM, HNRNPUL1, RPL37A, EEF1D, ST13, C8orf33, SNRNP70, GRN, STRAP, COPS5, CIRBP, PRKRA, PRDX6, CHCHD3, FUBP3, SH3GLB1, MSI2, S100A11, PRPF19, EEF1G, MAP4, VDAC1, MYCBP, RPL23A, EIF3G, TUBB4A, PURB, RPL4, RPL6, RUVBL2, MID1IP1, ILF2, HADHB, LARP4, RPS10, MAP1B, ILF3, SSRP1, UQCRH, GGCT, RNF126, SRSF2, RPL35A, TUBB, S100A8, YTHDF2, ZRANB2, UBL4A, CCT7, MYL6, S100A7, DNAAF10, SRSF6, SLC25A5, RBM33, RPS19, DDX21, SRSF9, SSBP1, MRPS12, SRSF10, PSMD4, POLDIP3, U2AF2, MRPS35, SERPINB3, RPN1, HMGN1, KPNA2, ZNF346, RPS7, DAZAP1, HNRNPR, GPS1, COX5B, TRIM28, EIF2S2, ANXA2, TSSC4, KRI1, TUBA1C, PSMC4, RBX1, RPS16, SRSF5, VDAC2, FXR2, EIF4H, LUC7L2, CASP14, EMD, PPM1G, MRPS23, SURF6, STUB1, MIF, C19orf53, BTF3, MAPRE1, COPS7B, PTBP1, RBM14, PAF1, SDHB
Column: mmc10.xlsx-DCAF12L1-MS-associated_host_factor

Genes (38): CUL4B, LUC7L2, GPS1, RPS16, RBM33, RPL11, P4HB, IGF2BP3, COPS7B, EIF3G, PHF5A, SARNP, BAG2, TUFM, SNRNP70, NOLC1, RPL21, HADHA, CCT7, EMD, RPL37A, HSP90AA1, DNAJA2, TRIM28, TPD52, CCT5, PSMD4, RPS27, RCN1, DYNLL1, RBX1, RUVBL2, U2AF2, RPS25, NUFIP2, RPL35A, COPS5, FUBP3
Column: mmc11.xlsx-All_common_factors-Common_to_all_three_CRL4

Genes (39): RBX1, EIF5A2, TUFM, NUFIP2, DYNLL1, RPL35A, HSP90AA1, BAG2, GPS1, RUVBL2, SNRNP70, RPS27, COPS5, RPL21, PSMD4, RBM33, CCT5, P4HB, DNAJA2, IGF2BP3, RPL37A, CCT7, EMD, TPD52, EIF3G, U2AF2, NOLC1, RPS16, RCN1, SARNP, TRIM28, RPL11, PHF5A, CUL4B, LUC7L2, COPS7B, RPS25, HADHA, FUBP3
Column: mmc11.xlsx-All_common_factors-Common_to_DDB1_and_DCAF11

Genes (42): HADHA, EIF3G, NOLC1, RUVBL2, CUL4B, PSMD4, SARNP, PSMC4, RPS16, TPD52, RPL37A, RPS25, LUC7L2, DNAJA2, RBX1, CCT7, TRIM28, RBM33, RPL21, EMD, RPL11, BAG2, COPS7B, U2AF2, CCT5, PHF5A, RPS27, GPS1, RCN1, RPL35A, SNRNP70, NUFIP2, DDOST, TUFM, DYNLL1, COPS5, HSP90AA1, RPL6, SLC25A3, P4HB, IGF2BP3, FUBP3
Column: mmc11.xlsx-All_common_factors-Common_to_DDB1_and_DCAF12L1

Genes (81): ILF3, P4HB, RPS28, TUBA1C, EIF3G, TPD52, RPL8, COPS7B, SRSF9, RBX1, PHB2, SRSF10, RPL18A, RPL11, PPM1G, GRN, VDAC1, FUBP3, ST13, DNAJA2, HSPA2, THRAP3, RPL23A, CUL4B, COPS5, RPS7, HSP90AA1, NUFIP2, RUVBL2, TRIM28, SARNP, SSRP1, MRPL12, CCT5, IRS4, RPL35A, EEF1D, FXR2, RPS27, GPS1, CCT7, HADHA, HNRNPR, PHF5A, HADHB, NOLC1, MRPS12, RPL37A, CHCHD4, RPS10, MAP4, YTHDF2, SRSF5, SRSF2, RPL35, BAG2, RPS25, NDUFAF2, TIMM50, PRDX6, RPS19, PTBP1, DYNLL1, LUC7L2, RBM33, RPS6, TUFM, CHCHD3, SRSF6, RPS16, TSSC4, RCN1, U2AF2, PSMD4, RPL21, STUB1, IGF2BP3, CIRBP, S100A7, EMD, SNRNP70
Column: mmc11.xlsx-All_common_factors-Common_to_DCAF11_and_DCAF12L1

Genes (14): RBX1, PHB2, COPS5, GPS1, TUFM, SSRP1, THRAP3, MAP4, HSPA2, HADHA, MRPL12, STUB1, SRSF5, HSP90AA1
Column: mmc11.xlsx-Pos_in_N2H-Common_to_DCAF11_and_DCAF12L1

Genes (41): MYL6, TUFM, MAP1B, MRPL12, NOP2, GPS1, HSPBP1, MAP4, UBL4A, SH3GLB1, MRPS26, EIF3G, STUB1, PPP2R1A, BTF3, HSPA2, UQCRB, THRAP3, HIP1, PRPF19, COPS5, RPL7, EIF2S2, HMGB1, CUL4B, ACTN4, GRN, GGCT, KPNA2, PHB2, RBX1, POLDIP3, MID1IP1, HNRNPUL1, C8orf33, SSRP1, HMGN1, SRSF5, MAPRE1, C19orf53, PAF1
Column: mmc12.xlsx-N2H_positive_hits_enriched_in_i-N2H_positive

Genes (20): PHB2, SRSF5, NOP2, COPS5, CUL4B, PAF1, HSPA2, STUB1, MID1IP1, PRPF19, HNRNPUL1, GPS1, GRN, TUFM, KPNA2, SSRP1, RAB11A, MAP4, HMGB1, MAPRE1
Column: mmc13.xlsx-Raw_data_functional_assay-Replicate_1; mmc13.xlsx-Raw_data_functional_assay-Replicate_2; mmc13.xlsx-Raw_data_functional_assay-Replicate_3; mmc13.xlsx-Raw_data_functional_assay-Replicate_4; mmc13.xlsx-Raw_data_functional_assay-Replicate_5; and 1 more

Paper: PMC11609542
